Paper: PMC10150516 (part 2 of 10)
Source: Rummagene, which extracts columns of genes from supplementary tables. Genes are given as human symbols even where the study used another organism, and not in the table's order.

Column: 13073_2023_1179_MOESM3_ESM.xlsx-beta_nuc-Gene
Genes (887): AACS, ABCA3, ABCA5, ABCC8, ABHD3, ABI2, ABR, ABTB3, ACACA, ACBD6, ACOXL, ACTB, ACTG1, ACVR1C, ADAMTS2, ADARB2, ADCY2, ADCYAP1, ADGRG5, ADGRV1, ADK, AEBP2, AFF1, AGBL4, AGO3, AGTPBP1, AHCYL2, AIG1, AKAP13, AKAP6, AKT3, ALCAM, ALDH1A1, ALOX5, ANKH, ANKRD12, ANKRD17, ANKRD6, ANKS1B, ANKUB1, ANO5, ANXA4, AOPEP, APBA1, APC, APP, ARB2A, ARFGEF3, ARHGAP44, ARHGEF28, ARID1B, ARL15, ASAP1, ASB3, ASH1L, ATF3, ATG10, ATG7, ATM, ATP2A3, ATP6V0A1, ATP8A1, ATRNL1, ATRX, ATXN2, AUTS2, AVL9, B2M, BABAM2, BAZ2B, BBS9, BBX, BCAS3, BICRAL, BIRC6, BMP5, BNIP3L, BTBD9, BTG2, C11orf58, CACNA1C, CACNA1D, CACNA2D1, CACNB2, CADM1, CADPS, CAMK1D, CAMK2D, CAMK2G, CAMKK1, CAPN13, CAPN7, CARMIL1, CASR, CBLB, CC2D2A, CCDC7, CCDC91, CCNH, CCNY, CCSER1, CD36, CD44, CD99, CDC42BPA, CDH22, CDK13, CDK14, CDK8, CDKAL1, CDKN1C, CDON, CDRT4, CENPC, CERS6, CHD7, CHD9, CHGB, CHKA, CHL1, CHN1, CHST8, CHST9, CIROZ, CLASP1, CLASP2, CMTM8, CNIH3, CNKSR3, CNNM2, CNTN1, CNTN4, CNTN5, COA1, COL27A1, COL4A1, COMMD10, COTL1, COX7A2L, CPD, CPEB1, CPEB3, CPEB4, CPNE4, CPQ, CRACD, CRADD, CSGALNACT1, CSTPP1, CTNNA2, CTNNA3, CYYR1, DAAM1, DAB1, DACH2, DENND1A, DENND5B, DGCR2, DGKB, DGKD, DGKG, DIAPH2, DIP2B, DIP2C, DIS3L2, DLG2, DLGAP4, DLK1, DMD, DMXL1, DNAH14, DNAH5, DNAJC1, DNM3, DOCK10, DOCK3, DPH6, DPP6, DPYSL2, DRC8, DSCAM, DST, DTNA, DYM, DYNC1I1, DYRK1A, EDARADD, EFNA5, EGR1, EHBP1, EIF4G3, ELAPOR1, ELAVL4, ELF3, ELL2, ELMO1, ELP4, EML5, ENO4, ENOSF1, EPB41, EPB41L1, EPB41L5, ERBB4, ERC1, ERO1B, ESR1, ESRRG, EVI5, EVL, EXOC2, EXOC4, EXOC6B, EXPH5, EYS, EZR, FAF1, FAM110B, FAM13A, FAM149A, FAM168A, FAM222A, FAM222B, FANCC, FAP, FARS2, FBXL17, FBXL2, FBXO17, FER, FGD4, FGF12, FGF14, FGFR1, FGGY, FHIP1A, FHIT, FMN1, FMN2, FNDC3B, FNIP1, FNIP2, FOCAD, FOS, FOSB, FOSL2, FOXJ3, FOXO1, FOXP2, FRAS1, FRMD4B, FSTL4, FSTL5, FTL, FTO, FUT8, FXYD2, G6PC2, GAB1, GAD2, GALK2, GCG, GCGR, GCH1, GCNT1, GDAP1, GEM, GFPT1, GIPR, GLCCI1, GLIS3, GLP1R, GLRA1, GLS, GNAO1, GNAS, GNG7, GOLGA8B, GPATCH8, GPC6, GPHN, GPM6A, GPR137B, GPR158, GPSM1, GRAMD4, GRB10, GREM2, GRIA2, GRIA4, GRIN2A, GRK3, GRM1, GRM4, GSE1, GSK3B, GSN, GTF3C1, HADH, HDAC9, HECTD4, HECW2, HERC1, HERC2, HERC4, HES1, HIBADH, HIVEP2, HIVEP3, HMGCLL1, HOOK2, HS6ST1, HS6ST2, HSF4, HSPA12A, HSPB1, IAPP, IARS1, ICA1, IDI1, IGF1R, IGFBP7, IGSF11, IMMP1L, IMMP2L, INS, INSR, INVS, IQSEC1, IRS2, IRX2, ITGB1, ITPR1, ITPR2, ITPR3, JARID2, JAZF1, JMJD1C, JUN, KANSL1, KANTR, KAT2B, KAT6A, KAT6B, KATNAL1, KCNB2, KCND3, KCNG3, KCNH1, KCNH7, KCNIP1, KCNJ3, KCNK16, KCNMA1, KCTD8, KDM4C, KDM7A, KIAA1217, KIAA1549L, KIF13A, KIF1A, KIF21A, KIF26B, KIF5C, KIRREL3, KLF12, KLF6, KLHL1, KLHL29, KLHL42, KMT2C, L3MBTL4, LARP1, LDB2, LDLR, LDLRAD3, LDLRAD4, LINGO2, LMCD1, LMNA, LMNTD1, LONP2, LOXL4, LRBA, LRFN2, LRFN5, LRMDA, LRRC8D, LRRTM3, LRRTM4, LSAMP, LUC7L2, LYPLAL1, LYRM2, MACC1, MACROD2, MAFA, MAGI2, MAMDC2, MAML2, MAML3, MAMLD1, MAN1A2, MAN1C1, MAP1B, MAP2, MAP3K2, MAP4K3, MAPK10, MAPK8, MAPT, MARK1, MAST4, MBD5, MBNL1, MBP, MCC, MCF2L2, MCTP2, MCUB, ME1, ME3, MED13L, MED27, MEGF9, MEIS1, MEIS2, MGAT4A, MGAT4C, MIPOL1, MIS18BP1, MKLN1, MLLT10, MLXIPL, MMP16, MNAT1, MNX1, MRC1, MT-CO1, MT-CO2, MT-CO3, MT-CYB, MT-ND1, MT-ND2, MT-ND4, MT-ND5, MT-ND6, MTCL3, MTDH, MTSS1, MTUS2, MUC13, MYCBP2, MYEF2, MYH14, MYH9, MYO10, MYO1D, MYO3A, MYO9A, MYT1L, N4BP2L2, NAA15, NAALADL2, NALCN, NALF1, NAMPT, NAV2, NAV3, NBEA, NBEAL1, NCKAP1, NCKAP5, NCOA1, NCOA2, NCOA3, NCOA7, NCOR2, NEBL, NECTIN3, NEDD9, NEGR1, NEK1, NEO1, NEXMIF, NFASC, NHS, NIPBL, NKX6-1, NLGN1, NLK, NMNAT2, NOL3, NOL4, NPTX2, NR3C1, NR3C2, NR4A1, NR4A2, NR4A3, NRCAM, NRG1, NRG3, NRP1, NRXN1, NSMCE2, NT5DC1, NTN1, NUCB2, OPRD1, OSBPL8, OTULINL, PAFAH1B1, PAK3, PALLD, PALM2AKAP2, PAPPA2, PAPSS2, PARD3, PARD3B, PATJ, PAX6, PCCA, PCDH7, PCGF5, PCLO, PCNX2, PCSK1, PCSK1N, PCSK2, PDE10A, PDE3A, PDE3B, PDE4D, PDE4DIP, PDE5A, PDE8B, PDK4, PDX1, PDZD2, PDZRN3, PELI2, PER3, PEX5L, PFKFB2, PHACTR2, PHF14, PHF21A, PHF3, PI4KA, PIAS1, PIK3C2A, PIR, PKIB, PLAGL1, PLCB1, PLCB4, PLCE1, PLCH2, PLCL2, PLCXD3, PLEKHA5, PLEKHA6, PLEKHM2, PLOD2, PLPPR1, POGZ, POU2F1, POU6F2, PPA2, PPL, PPM1E, PPM1H, PPM1L, PPP1R12B, PPP1R9A, PPP2R2B, PPP2R2C, PRH1, PRKACB, PRKCA, PRKCE, PRKCH, PRKD1, PRKN, PRMT2, PRSS23, PRUNE2, PSD3, PSMD1, PTEN, PTH2R, PTK2, PTPN3, PTPN4, PTPRD, PTPRG, PTPRJ, PTPRN, PTPRN2, PTPRT, QTMAN, R3HDM2, RAB10, RAB11A, RAB28, RAB3GAP1, RAB3IP, RABGAP1L, RAD51B, RALGAPA1, RALGAPA2, RALGPS1, RALYL, RAP1GAP2, RAPH1, RASA1, RASA4, RASGRF1, RASGRF2, RASSF8, RBFOX2, RBFOX3, RBM6, RCAN2, RCOR3, REDIC1, REPS1, RERE, REV1, RFX6, RGL1, RHOBTB3, RIC3, RIMBP2, RIMS2, RNF13, RNF130, RNF144A, RNLS, ROBO1, ROBO2, ROR1, RORA, RPH3AL, RSRC1, RTN1, RTN4, RUFY3, RUNX1T1, RYBP, RYR2, SAMD11, SAMD12, SAMD3, SAMD4A, SAMD5, SAT1, SBF2, SCAPER, SCD5, SCGN, SCMH1, SDK1, SEC31A, SEMA5A, SEMA6A, SEMA6D, SENP6, SEPTIN9, SETBP1, SETD5, SGCD, SGCE, SGIP1, SGMS1, SH3GL2, SH3RF1, SHISAL2B, SHPRH, SHTN1, SIL1, SIPA1L1, SIPA1L2, SLC16A12, SLC20A2, SLC25A29, SLC2A13, SLC30A8, SLC35F4, SLC38A4, SLC39A11, SLC39A14, SLC4A10, SLC4A4, SLC4A7, SLC60A2, SLC6A6, SLC7A2, SLC7A5, SLC8A1, SLCO1A2, SLCO3A1, SMAD9, SMOC1, SMYD3, SNAP91, SND1, SNED1, SNTG1, SNX13, SNX29, SNX9, SOBP, SORBS1, SORL1, SOX4, SOX6, SPAG16, SPATS2L, SPC25, SPIDR, SPIRE1, SPOCK3, SPTB, SPTBN4, SQSTM1, SRD5A1, SRGAP3, SSBP2, SSH2, SST, ST18, ST3GAL5, ST6GALNAC5, STARD13, STK32B, STK33, STPG2, STRN3, STX1A, STXBP1, STXBP5, STXBP5L, SUCO, SUMF1, SUPT3H, SUSD4, SYBU, SYNDIG1, SYNE2, SYT13, SYT14, SYT16, SYT7, TAB2, TAF15, TAFA1, TANC2, TBC1D22A, TBC1D4, TBC1D5, TBCK, TBL1XR1, TCERG1L, TCF12, TCF7L2, TENM2, TENT2, TFCP2L1, TFEB, TFRC, TGFBR3, TIMP2, TJP2, TLK1, TM4SF4, TMCC1, TMCC3, TMEM108, TMEM132B, TMEM135, TMEM14B, TMEM150C, TMEM178B, TMEM181, TMEM236, TMEM65, TMOD1, TNIK, TNKS, TNKS2, TNRC6A, TNRC6B, TNS1, TOX, TPD52, TPM1, TPM3, TPM4, TRERF1, TRIM13, TRIM2, TRIM44, TRIM9, TRMT11, TRPM3, TRPS1, TSHZ1, TSHZ2, TSHZ3, TSPAN5, TTC17, TTC28, TTC3, TTC7B, TTLL7, TTR, TUSC3, TVP23C, TXNDC11, UBE2E2, UBE2H, UBE3A, UBE3C, UBE4B, UBR3, UCHL1, UGGT2, UMAD1, UNC13B, UNC5C, UNC5D, UNC79, UNC80, USH1C, USP34, USP9Y, UTRN, UTY, VAT1L, VAV3, VEGFA, VGF, VMP1, VOPP1, VPS13B, VPS13C, VTI1A, VWA8, VWC2L, VWDE, WDPCP, WDR17, WDR7, WDR70, WEE1, WLS, WSB1, WSCD2, WWC1, WWOX, XKR6, XPR1, ZBTB20, ZC3H3, ZCCHC7, ZFAND3, ZFYVE28, ZHX3, ZMIZ1, ZMYM2, ZNF10, ZNF148, ZNF248, ZNF292, ZNF331, ZNF385D, ZNF407, ZNF483, ZNF518A, ZNF609, ZNF638, ZNF721, ZNF780B, ZNF91, ZSWIM5

Column: 13073_2023_1179_MOESM3_ESM.xlsx-delta_nuc-Gene
Genes (491): AACS, ABCC1, ABCC5, ABCC8, ABCC9, ABI3BP, ABLIM2, ACSL1, ACTB, ACTG1, ADARB2, ADCY2, ADCYAP1, ADGRB3, ADGRL2, ADGRV1, AGAP1, AGBL4, AGO2, AGPAT4, AHI1, AKAP12, ALDH1A1, AMPH, ANK3, ANKRD11, ANKRD6, ARFGEF3, ARHGAP32, ARHGAP35, ARHGAP44, ARL15, ASAP1, ASIC2, ASPH, ATF3, AUTS2, BACH2, BAIAP2, BAIAP3, BMERB1, BRINP3, BTBD9, BTG2, CA8, CABP7, CACNA1A, CACNA1C, CACNA2D1, CACNA2D3, CACNB2, CADM1, CADM2, CADPS, CAMK2B, CAMK2G, CAPN13, CARD11, CASR, CASZ1, CBFA2T2, CBFB, CCDC85A, CD99, CDH10, CDH18, CDH22, CDHR3, CDK14, CELF4, CEP112, CFAP44, CHD5, CHD9, CHGA, CHGB, CHST9, CNKSR3, CNTN4, CNTN5, CNTNAP5, COL27A1, CPE, CRACD, CRACDL, CRTC1, CSTPP1, CTDSPL, CTNNA2, CTNNA3, CTNND1, CTNND2, CUX1, CYRIB, CYSTM1, DACH1, DACH2, DAPK2, DCHS2, DEPTOR, DGKB, DIP2C, DLGAP4, DNAH14, DNAJB11, DNM1, DOCK10, DOCK3, DOCK4, DPH6, DPP10, DPP6, DPYSL3, DSCAM, DSCAML1, DSTN, DUSP10, DYNC2H1, EDARADD, EGR1, EGR2, EGR3, EGR4, EHF, EIF4G3, ELAVL4, ELMO1, ELP4, EML6, EPB41L1, EPHA6, ERBB4, ERN1, ERO1B, ERRFI1, ETV1, EXOC6, EYS, FAM135B, FAM149A, FAP, FGF12, FGF14, FGFR1, FHOD3, FMN1, FNDC3A, FNIP2, FOS, FOSB, FOXO1, FOXP2, FRMD4B, FSTL5, FTL, FTO, G6PC2, GABRB3, GAD2, GALNT13, GALNT2, GAREM1, GAS2, GCG, GCH1, GHR, GLIS3, GLRA1, GLS, GMDS, GNG4, GOLGA4, GPC6, GPM6A, GRB10, GRIA3, GRIA4, GRIP1, GRM7, GSN, GTF2IRD1, GULP1, HAP1, HCN1, HDAC9, HERPUD1, HHEX, HLCS, HMGCLL1, HOMER1, HS6ST3, HSP90B1, HSPA5, HSPB1, IAPP, ICA1L, IDS, IER2, IGF1R, IMMP2L, INS, IQSEC1, IRS2, ISL1, JMJD1C, JUN, KCNB2, KCNG3, KCNIP1, KCNJ3, KCNMB2, KCNT2, KCTD8, KDM3A, KHDRBS2, KIF13A, KIF26B, KIRREL3, KLF7, KSR2, L3MBTL4, LARGE1, LCORL, LDLRAD4, LEPR, LINGO2, LMCD1, LMF1, LMNTD1, LOXL4, LRBA, LRCH2, LRFN2, LRFN5, LRMDA, LRRC4C, LRRTM3, MACROD2, MAFA, MAGI1, MAGI2, MAML3, MAP1B, MAP2, MAP7, MAPK4, MBNL2, MBP, MCC, MCF2L2, MED12L, MEIS1, MEST, MIDEAS, MLPH, MLXIPL, MOB1B, MS4A8, MSRA, MT-CYB, MT-ND2, MT-ND4, MTMR7, MTUS2, MVB12B, MYH9, MYO16, MYO1E, MYOM1, MYRIP, MYT1L, NAV1, NAV2, NAV3, NCAM1, NCOA7, NDRG1, NEBL, NEGR1, NLGN1, NOL4, NPAS3, NPHP4, NPTX2, NR4A1, NR4A3, NRG1, NRXN3, NTN1, NTNG1, OPRD1, OSBP2, PACRG, PAK3, PALLD, PALM2AKAP2, PAPPA2, PAPSS2, PARD3, PARP8, PAX6, PBX1, PBX3, PCDH9, PCED1B, PCLO, PCSK1, PCSK2, PDE10A, PDE3A, PDE3B, PDE4D, PDE8B, PDK4, PDZD2, PDZRN3, PEG10, PFKFB2, PHACTR1, PHACTR2, PITPNC1, PJA2, PLAC8, PLAGL1, PLCE1, PLCXD3, PLXNA2, POU6F2, PPFIA2, PPM1E, PPM1L, PPP2R2C, PPP4R4, PRICKLE1, PRICKLE2, PRKAG2, PRKCH, PROX1, PRUNE2, PSIP1, PTH2R, PTK2, PTK7, PTPRD, PTPRJ, PTPRM, PTPRN, PTPRN2, PTPRT, RADX, RALYL, RAPGEF4, RAPH1, RASGRF1, RBM47, RBP4, RCAN3, RERE, REV3L, RFX2, RFX6, RGL3, RGS17, RGS2, RGS6, RGS7, RGS9, RHOBTB3, RIMS2, ROBO1, ROBO2, ROR1, ROR2, RORA, RUNX1T1, RYR2, SAMD11, SAMD3, SAMD5, SASH1, SCN8A, SDK1, SEC11C, SEMA3E, SEMA6D, SETBP1, SFXN5, SGSM1, SHANK2, SHISA6, SHISAL2B, SIM1, SINHCAF, SIPA1L3, SLC30A8, SLC35F3, SLC38A1, SLC39A11, SLC44A5, SLC4A10, SLC4A4, SLC4A7, SLC4A8, SLC6A6, SLC7A2, SLC7A5, SLC8A3, SLC9A9, SMOC1, SNED1, SNX29, SOX4, SOX6, SPAG16, SPATA13, SPC25, SPTBN1, SPTBN4, SQSTM1, SRF, SRRM4, SST, ST6GALNAC5, STARD13, STAT3, STAU2, STK33, STXBP5L, SURF4, SVOP, SYNE2, SYT1, SYT16, TAMALIN, TANC2, TBC1D4, TCERG1L, TCF20, TENM2, TENM3, TGFBR3, THRB, THSD7A, TLE4, TMEM108, TMEM132B, TMEM132C, TMEM132D, TMEM163, TMEM178B, TMEM236, TMOD1, TNFRSF21, TNS1, TOX, TPD52, TPM3, TPM4, TRAF3, TRAPPC9, TRRAP, TSHZ2, TSPEAR, TSPYL2, TTC3, TTR, UNC5B, UNC5D, UTRN, VEGFA, VGF, VMP1, WDR1, WNK2, WSB1, WSCD2, WWOX, XKR6, XYLT1, YWHAZ, ZBTB7C, ZC3H3, ZDHHC14, ZFAND3, ZFHX3, ZHX2, ZKSCAN1, ZNF385D, ZNF608, ZSWIM6, ZXDC

Column: 13073_2023_1179_MOESM3_ESM.xlsx-gamma_nuc-Gene
Genes (717): A1CF, ABAT, ABCA3, ABCC8, ABCC9, ABCG1, ABTB3, ACACB, ACBD3, ACSL1, ACTB, ACTG1, ACTN1, ADAM10, ADAMTS2, ADCY2, ADCY7, ADGRG5, ADGRV1, AGBL4, AGTPBP1, AIG1, AKAP12, AKAP13, ALCAM, ALDH1A1, ANK3, ANKRD6, ANKS1B, ANO5, ANXA2, ANXA4, APBA1, ARF1, ARFGEF3, ARHGAP42, ARHGEF12, ARL5B, ARPC2, ARRDC4, ASAH1, ASPH, ATP1B3, ATP2A3, ATP2B1, ATP6AP2, ATRNL1, AUTS2, B2M, BACH2, BBS9, BCAR3, BCAS2, BEX1, BMP5, BNIP3, BTAF1, C12orf75, C1orf21, CACNA1D, CACNA1H, CACNA2D1, CACNA2D3, CACNB2, CACNG4, CADM1, CADPS, CALD1, CALM1, CALM2, CAMK2G, CAMKK1, CANX, CAPN13, CARD11, CARHSP1, CASC3, CASR, CASZ1, CBL, CBLB, CBR4, CBX6, CCDC186, CCSER1, CD164, CD2AP, CD36, CD46, CD59, CD81, CD99L2, CDC42EP3, CDC50A, CDH1, CDH2, CDH20, CDH22, CDK14, CDK8, CDR2, CDRT4, CELF4, CERK, CFAP70, CHGA, CHGB, CHKA, CHODL, CHRM3, CHST11, CHST8, CIROZ, CLIP2, CLU, CMTM8, CNIH3, CNKSR2, CNKSR3, CNST, CNTN3, CNTN5, CNTNAP5, COL27A1, COPB1, COTL1, COX7A2L, CPE, CPNE3, CPNE8, CPQ, CRACD, CRACDL, CRADD, CREB3L2, CRIM1, CRYBA2, CSGALNACT1, CSTPP1, CTNNA1, CTNNA2, CTNNA3, CTNNB1, CTNND2, CTR9, CTSB, CYTH1, DAB1, DACH2, DAPK2, DCDC1, DENND2A, DEPP1, DGKB, DGKG, DGKH, DLG2, DMD, DNAH14, DNAH5, DNAJA1, DNM3, DOCK10, DOCK6, DOP1B, DPH6, DPP10, DPP6, DPYSL3, DSCAML1, DSE, DSP, DST, DUSP4, DYNC1I1, DYNC2H1, EDARADD, EDIL3, EEF2, EFNA5, EGR2, EGR3, EGR4, EIF4G2, ELAVL4, ELF3, ELL2, ELMO1, EMC10, EML6, ENO1, ENOSF1, ENTREP2, EPB41L2, EPCAM, ERBB4, ERO1B, ERRFI1, ESR1, ETV6, EXTL3, EYS, EZR, FAM107B, FAM110B, FAM135A, FAP, FBXW7, FCHSD2, FGF12, FGF14, FHIT, FLCN, FLNB, FMN1, FMN2, FMNL2, FOSB, FOSL2, FOXP2, FRAS1, FRMD4B, FSTL4, FSTL5, FTL, FUT8, FXYD2, FXYD6, FYB2, G3BP2, G6PC2, GAB1, GAD2, GALNT13, GCG, GCGR, GCH1, GCNT2, GDA, GFOD2, GGA2, GIPR, GLCCI1, GLI3, GLIS3, GLRA1, GLS, GPC6, GPI, GPM6A, GPSM1, GPX4, GRAMD1A, GRAMD4, GRHL1, GRIA4, GRIN2A, GRIP1, GRM4, GRM7, GRN, GSE1, GSN, GTF3C1, H3-3B, HADH, HDAC9, HECW2, HIP1R, HIPK2, HLA-A, HMGCLL1, HMGCS1, HNRNPU, HOMER1, HS6ST3, HSP90AA1, HSP90AB1, HSP90B1, HSPB1, HSPD1, HSPH1, IAPP, IDI1, IGFBP5, IGFBP7, IGSF11, IKZF2, IMMP2L, INHBA, INPP4B, INS, INSR, INVS, IQSEC1, IQSEC3, IRF2BP2, IRX2, ISL1, ITGA1, ITGB1, ITGB5, ITM2B, ITPR1, JAK2, JPT2, JUNB, JUND, KCNB2, KCND3, KCNH1, KCNH7, KCNIP1, KCNJ3, KCNK17, KCNQ2, KCTD16, KCTD8, KDM3A, KIAA1217, KIAA1549L, KIF13A, KIRREL3, KLF11, KLF6, KLHL1, KLHL29, KNDC1, KSR2, L3MBTL4, LAMB1, LARGE1, LARP4B, LDB2, LDLRAD3, LDLRAD4, LEPR, LEPROTL1, LIMA1, LINGO2, LMAN1, LMNA, LMNTD1, LOXL4, LPP, LRFN2, LRMDA, LRP1B, LRRFIP1, LRRTM3, LRRTM4, LSAMP, LURAP1L, MACC1, MACROD2, MAFB, MAGI2, MAMDC2, MAML3, MAMLD1, MAN1C1, MAN2A1, MAP3K14, MAP3K5, MAP4K4, MAPK4, MARCKS, MBNL2, MCF2L2, MCU, ME1, ME3, MEF2D, MEIS1, MEIS2, MIA2, MID1, MLEC, MLLT3, MLXIPL, MMP16, MNX1, MOB1B, MORF4L1, MRC1, MRTFA, MT-CYB, MTMR7, MTUS1, MTUS2, MUC13, MYH10, MYO10, MYO16, MYO3A, MYT1L, NALCN, NALF1, NAMPT, NAV2, NAV3, NCALD, NCOA7, NCOR2, NDRG1, NDUFV2, NECTIN3, NEDD4L, NEDD9, NEGR1, NEO1, NEUROD1, NFATC2, NFIL3, NFKB1, NHS, NKX2-2, NLGN1, NMNAT2, NR4A2, NRG1, NRG3, NRIP1, NRP1, NRXN1, NTN1, NUCB1, NUCLEOLIN, NUMB, OAZ1, OGT, OLFM2, OSBPL10, OSBPL6, OTOGL, OXR1, P4HA1, PABPC1, PACRG, PAK3, PALLD, PAPPA2, PARD3, PCDH7, PCDH9, PCLO, PCSK2, PDE10A, PDE3A, PDE3B, PDE4B, PDE4DIP, PDE8A, PDE8B, PDIA3, PDIA6, PDK3, PDK4, PDZRN3, PEAK1, PEBP1, PEG10, PERP, PEX5L, PFKP, PGK1, PGRMC2, PHTF2, PIK3C2G, PIR, PITPNM2, PKM, PLCB4, PLCE1, PLCG2, PLCH2, PLCL2, PLCXD3, PLD1, PLEKHA1, PLEKHA5, PLEKHA6, PLK2, PLOD2, PLPP1, PLPPR1, PLXDC2, PNPLA7, POU6F2, PPFIBP1, PPM1E, PPP2R2B, PPP2R2C, PRH1, PRKAG2, PRKAR1A, PRKCA, PRKCE, PRKD1, PRMT9, PRSS23, PRUNE2, PSAP, PSD3, PSMA1, PTCHD4, PTPRK, PTPRT, PXK, PYGB, PYROXD2, QPCT, RAB11FIP1, RAB3GAP2, RAI2, RALGPS2, RALYL, RAP1GAP2, RASGEF1B, RASGRF2, RBBP8, RBFOX3, RBM47, RBP4, REEP1, REV3L, RFX6, RGL1, RGS17, RGS7BP, RHOA, RHOBTB3, RNF130, RNF144A, RNF150, RNF213, RNLS, ROBO1, ROBO2, RORA, RORB, RPL13A, RPLP0, RPS6KA3, RRBP1, RTN4, RYR2, SAMD11, SAMD4A, SARAF, SASH1, SCD5, SCG2, SCG3, SCG5, SCN2A, SDK1, SEC14L1, SEC62, SEMA4D, SEMA6A, SEMA6D, SEPTIN6, SEPTIN9, SERBP1, SERINC1, SESN3, SET, SETBP1, SEZ6L2, SGIP1, SH3KBP1, SH3RF1, SHISA6, SHISAL2B, SINHCAF, SIPA1L2, SKIL, SLC12A7, SLC12A8, SLC35F3, SLC35F4, SLC38A4, SLC43A2, SLC44A5, SLC4A10, SLC4A7, SLC6A17, SLC6A6, SLC7A11, SLC7A2, SLC8A1, SLC8A3, SLC9A9, SLC9D1, SLCO3A1, SLCO5A1, SMOC1, SNED1, SNRK, SNU13, SOD2, SORBS1, SPAG16, SPATS2L, SPIDR, SPINT2, SPOCK1, SPOCK3, SPTBN1, SPTBN4, SQSTM1, SRF, SRRM3, SRSF3, SST, SSTR2, SSX2IP, ST3GAL1, STARD13, STK32A, STK32B, STK33, STX1A, STXBP1, STXBP5L, SURF4, SUSD4, SYBU, SYNCRIP, SYNDIG1, SYNE2, SYNPO, SYT16, SYT4, TACC1, TAFA1, TBC1D22A, TBC1D4, TCERG1L, TENM2, TENM4, TENT5A, TFEB, TFRC, TGFBR3, TGOLN2, THRB, THSD7A, TJP2, TM4SF4, TMBIM6, TMEM108, TMEM132C, TMEM150C, TMEM163, TMEM164, TMEM178B, TMEM236, TMEM260, TMEM51, TMEM59, TNFRSF11A, TNK2, TNRC6A, TOR1AIP2, TOX, TRERF1, TRIB3, TRIM2, TRPM3, TSHZ2, TSHZ3, TSPAN5, TSPEAR, TTLL7, TTR, TUSC3, TXNDC11, UBC, ULK4, UMAD1, UNC5C, UNC5D, UNC80, USH1C, USP25, VAT1L, VGF, VPS41, VPS53, VWC2L, VWDE, WDR45B, WDR59, WNK2, WSB1, WSCD2, WWC1, YPEL5, YWHAH, YY1, ZBTB10, ZBTB20, ZC3H12C, ZC3H3, ZDHHC14, ZFAND5, ZMIZ1, ZMYM5, ZNF141, ZNF331, ZNF385D, ZNF618, ZNF710, ZNF93, ZNRF1

Column: 13073_2023_1179_MOESM3_ESM.xlsx-acinar_nuc-Gene
Genes (1521): AACS, AARS1, ABCA5, ABCC3, ABCC8, ABCG1, ABI2, ABL1, ABLIM1, ABLIM2, ABR, ABTB3, ACACA, ACADVL, ACAP2, ACAP3, ACBD6, ACIN1, ACLY, ACSL1, ACTG1, ACTR3C, ACVR1C, ACYP2, ADAMTS2, ADCY1, ADCY9, ADCYAP1, ADGRV1, ADK, AFF4, AGAP1, AGBL4, AGO3, AGTPBP1, AHCYL2, AHDC1, AHI1, AIG1, AK9, AKAP13, AKAP6, AKAP8L, AKR1C1, AKR1C2, AKT3, ALB, ALCAM, ALDH1A1, ALDOB, ALPK1, ANGPTL4, ANK2, ANKDD1A, ANKH, ANKHD1, ANKIB1, ANKRD11, ANKRD17, ANKRD26, ANKRD36C, ANKRD44, ANKRD6, ANKS1A, ANKS1B, ANKUB1, ANPEP, ANXA4, AOPEP, AOX1, AP2B1, AP3B1, AP3B2, AP3D1, APBA1, APBB2, APC, APP, APPL2, ARAP2, ARB2A, ARFGEF1, ARFGEF3, ARFIP1, ARG2, ARHGAP18, ARHGAP24, ARHGAP26, ARHGAP35, ARHGAP44, ARHGAP8, ARHGEF38, ARHGEF7, ARHGEF9, ARID1B, ARID3A, ARID5B, ARIH1, ARL15, ARL5B, ARMCX4, ARNT2, ARVCF, ASAP1, ASB3, ASCC3, ASH1L, ASXL3, ATF3, ATG7, ATP10B, ATP1B3, ATP2A3, ATP2B1, ATP6V0A1, ATP6V1A, ATP6V1H, ATP8A1, ATP9A, ATP9B, ATRNL1, ATXN10, ATXN2, AUTS2, B2M, B4GALNT3, B4GALT1, BABAM2, BACE1, BACE2, BACH2, BAIAP2, BAIAP2L1, BAIAP3, BAZ1B, BAZ2B, BBS9, BBX, BCAT1, BCAT2, BCL6, BDP1, BICD1, BICDL1, BICDL2, BICRAL, BIRC3, BIRC6, BLTP1, BMAL2, BMP5, BNIP3L, BNIP5, BRAF, BRD10, BSN, BTBD3, BTBD9, BTG1, BTG2, BTRC, C11orf58, C14orf132, C1GALT1, C21orf58, C2CD5, C3, C3orf52, CA12, CACNA1A, CACNA1B, CACNA1C, CACNA1D, CACNA1H, CACNA2D1, CACNA2D2, CACNB2, CADM1, CADPS, CADPS2, CALM1, CAMK1D, CAMK2B, CAMK2D, CAMK2G, CAMKK1, CAMTA1, CAPN13, CAPN7, CAPZB, CASR, CASTOR2, CATSPERB, CBFA2T2, CBFB, CC2D2A, CCDC144A, CCDC7, CCL28, CCNH, CCNL1, CCNY, CCSER1, CCSER2, CD24, CD44, CD99, CDC42BPA, CDC42BPB, CDC42EP3, CDH10, CDH18, CDH22, CDK14, CDK6, CDK8, CDKAL1, CDKN1C, CDON, CEL, CELA3A, CELA3B, CELF4, CEMIP2, CEP112, CEP126, CEP164, CEP290, CERK, CERS4, CERS6, CFAP70, CFB, CFDP1, CGGBP1, CGNL1, CHD4, CHD6, CHD7, CHD9, CHGA, CHGB, CHL1, CHM, CHN1, CHRM3, CHST11, CHST9, CIRBP, CIROZ, CLASP1, CLASP2, CLDN1, CLIP4, CLMN, CLPS, CLU, CMIP, CMTM8, CNNM2, CNOT1, CNTN1, CNTN4, CNTN5, COMMD1, COMMD10, COXFA4L3, CP, CPA1, CPA2, CPA4, CPB1, CPE, CPEB1, CPEB3, CPEB4, CPLX2, CPM, CPNE4, CPQ, CRACD, CRADD, CREB3L1, CREB3L2, CREM, CRMP1, CRTC3, CSGALNACT1, CSRNP3, CSTPP1, CTDSPL, CTNNA2, CTNNA3, CTNND2, CTRB1, CTRB2, CTRC, CUL5, CUX1, CUZD1, CWC27, CXCL2, CXCL3, CXCL8, CYB5A, CYP3A5, CYSTM1, DAAM1, DAB1, DACH1, DACH2, DAPK1, DDX24, DDX46, DDX5, DENND1A, DENND2B, DENND4C, DENND5B, DGKD, DIAPH2, DIP2A, DIP2B, DIP2C, DLG2, DLG5, DLGAP4, DMXL2, DNAH14, DNAH5, DNAJC1, DNAJC6, DNM1, DNM3, DNMBP, DNMT3A, DOCK1, DOCK10, DOCK3, DOCK4, DOCK8, DOP1A, DPH6, DPP6, DPYD, DPYSL2, DRC8, DSCAM, DSCAML1, DSE, DSP, DST, DUOX2, DUOXA2, DUSP16, DUSP4, DYNC1H1, DYNC1I1, DYNC2H1, DYNC2I1, DYRK1A, DZIP1, DZIP3, ECPAS, EDARADD, EDIL3, EEF1A1, EFNA5, EFR3A, EGF, EGFR, EHBP1, EHF, EHMT1, EIF4G3, ELAPOR1, ELAVL4, ELF2, ELF3, ELL2, ELMO1, ELP4, EML5, EML6, ENO2, ENOSF1, ENPP2, ENTREP2, EP300, EPB41L1, EPB41L3, EPB41L5, EPC1, EPC2, EPHX2, EPS15, EPS8, ERBB3, ERC1, ERN1, ERO1A, ERO1B, ESYT2, ETFDH, ETNK1, ETS2, ETV6, EXOC2, EXOC6, EXOC6B, EXT1, EYS, F11R, F3, FAAH2, FAF1, FAM107B, FAM133B, FAM135A, FAM135B, FAM13A, FAM168A, FAM193A, FAM219A, FAM222A, FAM222B, FANCC, FAP, FARP1, FARS2, FBXL17, FBXL2, FBXO11, FBXO17, FBXO22, FBXW4, FBXW7, FER, FGD6, FGF14, FGGY, FHIP1A, FLCN, FLRT2, FMN1, FMN2, FNBP1L, FNDC3A, FNDC3B, FNIP1, FOCAD, FOSB, FOSL2, FOXK1, FOXK2, FOXO1, FRYL, FSTL4, FSTL5, FTH1, FTO, FXYD2, FYN, G3BP2, G6PC2, GABRB3, GAD2, GADD45A, GALNT13, GAS2, GATAD2B, GATM, GBF1, GBP1, GBP2, GCG, GCH1, GCK, GCNT1, GDA, GDAP1, GDF15, GEM, GGA2, GIPR, GLCCI1, GLG1, GLIS3, GLRA1, GLS, GLUL, GLYR1, GMNN, GNA12, GNAI1, GNAO1, GNAQ, GNAS, GNB1, GNG2, GNG4, GOLM2, GP2, GPATCH8, GPC6, GPHN, GPI, GPM6A, GPR137B, GPR158, GPRASP1, GRAMD2B, GRB10, GRIA2, GRIA3, GRIA4, GRIK2, GRK3, GRM4, GSE1, GSK3B, GSN, GSTA1, GSTO2, GTF2I, GTF2IRD1, GTF3C1, GULP1, HADH, HDAC4, HDAC9, HECTD4, HECW2, HERC1, HERC2, HES1, HIF1A, HIPK2, HIVEP3, HLCS, HLTF, HMGCLL1, HMGCS1, HNF1B, HNF4G, HNRNPH1, HOMER1, HOOK2, HS6ST3, HSF4, HSP90AA1, HSP90AB1, HSPA12A, HSPB1, HSPH1, HTT, IAPP, IARS1, ICA1L, IDS, IER2, IFRD1, IGF1R, IGFN1, IL15RA, IL32, IL6R, IL6ST, IMMP1L, IMMP2L, IMPA2, INPP4A, INPP5B, INS, INSR, INVS, IQGAP2, IQSEC1, IQSEC3, IRF1, IRS2, ISL1, ITGB1, ITGB6, ITPKC, ITPR1, ITPR2, ITPR3, ITPRID2, ITSN1, JAKMIP2, JAM3, JARID2, JAZF1, JMJD1C, JUN, KANSL1, KANTR, KAT2B, KAT6A, KCNB2, KCNG3, KCNH1, KCNH7, KCNIP1, KCNJ3, KCNJ6, KCNK16, KCNMA1, KCNMB2, KCNQ1, KCTD8, KDM2A, KDM4C, KDM5A, KDM7A, KIAA0232, KIAA0319, KIAA1217, KIDINS220, KIF13A, KIF1A, KIF21A, KIF26B, KIF5C, KIRREL3, KLC1, KLF12, KLF3, KLF5, KLF6, KLF7, KLHL29, KLHL42, KMT2E, KPNA6, KRT7, KSR2, LAMP1, LCLAT1, LCORL, LDLR, LDLRAD3, LDLRAD4, LGALS2, LGR4, LHFPL4, LIMA1, LIMCH1, LINGO2, LLGL2, LMBR1, LMCD1, LMNTD1, LMTK2, LONP2, LOXL4, LRBA, LRCH3, LRFN2, LRP11, LRRC8D, LRRTM3, LRRTM4, LSAMP, LSM14A, LSS, LUC7L, LUC7L2, LUC7L3, LYN, LYST, MACC1, MACF1, MACROD2, MAFA, MAFB, MAGI1, MAGI2, MAML2, MAML3, MAN1A1, MAN1C1, MAP1B, MAP2, MAP3K13, MAP3K15, MAP3K2, MAP3K5, MAP4K3, MAP4K4, MAP7, MAPK10, MAPK8, MAPRE1, MAPRE2, MAPRE3, MARCKS, MARK1, MBD5, MBNL2, MBOAT2, MBP, MCC, MCF2L, MCF2L2, MCL1, MCTP2, MDN1, ME1, ME3, MECOM, MECP2, MED27, MEIS2, MET, METTL16, MGAT4A, MGAT4C, MGAT5, MIA2, MIB1, MICAL3, MICU2, MIDEAS, MLLT10, MLXIPL, MMP16, MNAT1, MNX1, MOB1B, MPDZ, MPHOSPH9, MSI2, MT-ATP6, MT-CO1, MT-CO2, MT-ND3, MT-ND4, MT1G, MTCL3, MTDH, MTMR3, MTMR7, MTSS1, MTSS2, MTUS1, MTUS2, MUC1, MUC3A, MYCBP2, MYEF2, MYH10, MYH14, MYH9, MYL12A, MYO1D, MYO3A, MYO5A, MYO9A, MYOM1, MYT1L, N4BP2L2, NAA15, NAALADL2, NAIP, NALCN, NALF1, NAMPT, NAPA, NAV1, NAV2, NAV3, NBAS, NBEA, NCALD, NCAM1, NCKAP5, NCOA1, NCOA2, NCOA7, NCOR2, NDUFS1, NEBL, NECTIN3, NEGR1, NEK1, NEO1, NEURL1, NEXMIF, NF1, NFASC, NFE2L2, NFIA, NFIB, NFKB1, NFKBIA, NFKBIZ, NIBAN1, NINL, NISCH, NKX2-2, NKX6-1, NLGN1, NME7, NMNAT2, NOL3, NOL4, NOP58, NOVA1, NPAS3, NPAS4, NPDC1, NPHS1, NPTX2, NR3C1, NR4A1, NR4A2, NR4A3, NR5A2, NRCAM, NRG1, NRG4, NRXN1, NSD1, NSD3, NSMCE2, NSRP1, NTN1, NTN4, NUCB2, NUPR1, OAF, OCLN, OLFM4, ONECUT1, OPRD1, OSBPL10, OSBPL6, OSBPL8, OSMR, OTUD7A, OTULINL, PABPC1, PACSIN2, PAFAH1B1, PAK3, PALLD, PALM2AKAP2, PAM, PAN3, PAPPA2, PAPSS2, PARVA, PAX6, PBRM1, PBX1, PBX3, PCBP3, PCDH17, PCDH7, PCGF5, PCLO, PCM1, PCMTD1, PCNT, PCNX1, PCNX2, PCSK1, PCSK1N, PCSK2, PDCD4, PDE10A, PDE3A, PDE3B, PDE4D, PDE4DIP, PDE5A, PDE8A, PDE8B, PDK3, PDLIM3, PDLIM5, PDS5B, PDSS2, PDXDC1, PDZD2, PDZRN3, PEG10, PELI2, PER3, PFKFB2, PFKP, PGCKA1, PGGHG, PGM1, PGM2L1, PHACTR2, PHC2, PHF20, PHF21A, PHF21B, PHLDB2, PHTF2, PI4KA, PIAS1, PICALM, PIK3C2A, PIP5K1A, PIP5K1B, PJA2, PKD1, PKD2, PLAGL1, PLCB1, PLCB4, PLCE1, PLCL2, PLCXD3, PLD3, PLEKHA6, PLIN5, PLOD2, PLPPR1, PLSCR1, PNLIP, PNLIPRP1, PNPLA7, PNRC1, POGZ, POLK, POLR2J3, POU2F1, POU6F2, PPA2, PPFIA3, PPL, PPM1E, PPM1H, PPM1L, PPP1R12A, PPP1R21, PPP1R9A, PPP2R2B, PPP2R2C, PPP2R5C, PPP3CA, PPP3CB, PPP4R3A, PPP6R2, PPP6R3, PRELID2, PREPL, PRKACB, PRKAG2, PRKAR1A, PRKCA, PRKCE, PRKCH, PRKG1, PRKN, PRMT2, PRRC2B, PRRC2C, PRSS1, PRSS2, PRSS23, PRUNE2, PSAP, PSD3, PSMA1, PSMD1, PTBP2, PTEN, PTH2R, PTK2, PTP4A2, PTPN13, PTPN3, PTPN4, PTPRA, PTPRD, PTPRF, PTPRJ, PTPRK, PTPRN, PTPRN2, PTPRT, PUM2, R3HDM1, R3HDM2, RAB10, RAB11A, RAB11FIP1, RAB26, RAB28, RAB2A, RAB3B, RAB3C, RAB3GAP1, RAB3GAP2, RAB7A, RABEP1, RABGAP1L, RABGEF1, RABL6, RAD51B, RADX, RAI1, RALGAPA1, RALGPS1, RALYL, RANBP2, RAP1GAP2, RAPGEF5, RAPH1, RASA1, RASA4, RASAL2, RASD1, RASEF, RASGEF1B, RASGRF1, RASGRP3, RASSF6, RASSF8, RB1, RBFOX2, RBFOX3, RBM47, RBM6, RBPMS, RCAN1, RCAN2, RCAN3, RCOR1, RCOR3, REDIC1, REEP3, REG1A, REG1B, REG3A, REG3G, REPS1, RERE, REV1, REV3L, RFX2, RFX3, RFX6, RGL1, RGS17, RGS7, RGS9, RIC3, RIMBP2, RIMS2, RIN2, RLF, RND1, RNF130, RNF150, RNF180, RNF19A, RNF213, RNGTT, RNPC3, ROBO1, ROBO2, ROCK1, ROR1, RORA, RPH3AL, RPL10, RPL11, RPL13, RPL13A, RPL14, RPL15, RPL17, RPL18A, RPL19, RPL21, RPL27A, RPL28, RPL34, RPL35, RPL36, RPL36A, RPL37A, RPL41, RPL6, RPL7A, RPLP0, RPLP1, RPS12, RPS15, RPS18, RPS19, RPS2, RPS27, RPS27A, RPS28, RPS3A, RPS5, RPS6KA3, RPS8, RPSA, RPTOR, RRBP1, RSRC1, RSRP1, RTN1, RTN4, RTN4RL1, RUFY3, RUNX1T1, RYBP, RYR2, S100A6, SAFB, SAFB2, SAMD11, SAMD12, SAMD3, SAMD5, SAT1, SAV1, SBF2, SCAF8, SCAPER, SCARB2, SCD, SCD5, SCG2, SCG3, SCG5, SCGN, SCLT1, SCMH1, SCN8A, SCN9A, SDC4, SDCBP, SDCCAG8, SDK1, SEC24D, SECISBP2, SEL1L, SEMA5A, SEMA6D, SERINC1, SERPINA3, SESN1, SESTD1, SETBP1, SETD5, SETX, SEZ6L, SEZ6L2, SF1, SFMBT2, SFSWAP, SGCD, SGCE, SGK1, SGPP2, SGSM1, SH3BP4, SH3GL2, SH3PXD2A, SH3RF1, SHISAL2B, SHPRH, SHTN1, SIK2, SIK3, SIL1, SIM1, SIPA1L1, SIPA1L2, SIPA1L3, SKI, SKIC3, SKIL, SLC12A2, SLC12A7, SLC16A10, SLC16A7, SLC16A9, SLC22A23, SLC23A2, SLC25A12, SLC25A13, SLC25A37, SLC29A4, SLC2A13, SLC30A4, SLC30A8, SLC30A9, SLC35F3, SLC35F4, SLC38A4, SLC39A11, SLC39A14, SLC43A2, SLC4A10, SLC4A7, SLC4A8, SLC60A2, SLC6A6, SLC7A5, SLC7A8, SLC8A1, SLC9D1, SLCO3A1, SLFN5, SMAD3, SMARCA1, SMARCA2, SMARCA5, SMC5, SMOC1, SMYD3, SNAP25, SNAP91, SND1, SNED1, SNTB1, SNTG1, SNTG2, SNX29, SOBP, SOD2, SORBS2, SORL1, SOX4, SOX5, SOX6, SP100, SPAG16, SPATA13, SPC25, SPECC1L, SPIDR, SPIN1, SPINK1, SPIRE1, SPPL3, SPTB, SPTBN4, SRBD1, SREBF1, SREBF2, SRGAP2, SRGAP3, SRPK2, SRRM3, SRSF5, SSBP2, SSBP3, SSH2, SST, ST18, ST3GAL3, ST3GAL6, ST6GALNAC5, STAG1, STARD13, STAT5B, STAU2, STK17A, STK33, STK38L, STPG2, STRN3, STX1A, STX8, STXBP1, STXBP5, STXBP5L, SUCO, SUN1, SUPT3H, SURF4, SUSD4, SVOP, SYBU, SYNE1, SYNE2, SYNJ2, SYP, SYT13, SYT14, SYT16, SYT17, SYT7, TANC1, TANC2, TAOK1, TBC1D19, TBC1D22A, TBC1D32, TBC1D4, TBC1D5, TBC1D8, TBCD, TBCK, TBL1X, TC2N, TCERG1L, TCF12, TCF20, TCF25, TCF4, TCF7L2, TCIM, TEAD1, TENM3, TENM4, TENT5A, TERF2IP, TET2, TFCP2, TGFBR3, THOC2, THRB, TIAM1, TJP2, TLE4, TLK1, TM4SF1, TM4SF4, TMC5, TMCC1, TMCC3, TMEM108, TMEM132B, TMEM132D, TMEM135, TMEM14B, TMEM150C, TMEM163, TMEM178B, TMEM181, TMEM196, TMEM236, TMEM51, TMEM63A, TMEM63C, TMEM65, TMOD1, TMOD2, TMPRSS2, TMSB4X, TMTC2, TNFAIP2, TNFAIP3, TNFAIP8, TNFRSF10B, TNFRSF21, TNFSF10, TNFSF14, TNIK, TNKS, TNRC18, TNRC6A, TNRC6B, TNS3, TOM1L1, TOM1L2, TOP6BL, TOX, TOX3, TP53BP1, TP53INP1, TPBG, TPD52, TPM1, TPM3, TPM4, TPST2, TPT1, TRAK1, TRAPPC9, TRHDE, TRIB1, TRIB2, TRIM2, TRIM56, TRIM9, TRIO, TRMT11, TRPC1, TRPM3, TRPS1, TRRAP, TSC2, TSC22D1, TSHZ1, TSHZ2, TSHZ3, TSPAN2, TSPYL2, TSTD3P, TTBK2, TTC17, TTC28, TTC3, TTC39A, TTC7B, TTC8, TTLL7, TTR, TUBA1A, TULP4, TUSC3, TYW1, UBAC2, UBE2D2, UBE2H, UBE3A, UBE3C, UBE4B, UBL3, UBQLN1, UBR3, UBR4, UBR5, UCHL1, UGCG, UGDH, ULK4, UNC13A, UNC5CL, UNC5D, UNC79, UNC80, URI1, USH1C, USP24, USP33, USP34, USP47, USP53, VAT1L, VEGFA, VEZT, VGF, VMP1, VOPP1, VPS13B, VPS13C, VPS37A, VPS41, VTI1A, VWA5B2, VWA8, VWC2L, VWDE, WAC, WDFY2, WDFY3, WDPCP, WDR17, WDR33, WDR59, WDR7, WDR70, WEE1, WHR1, WNK1, WNT4, WSB1, WSCD2, WWC2, WWOX, XBP1, XKR4, XKR6, XPO1, XPR1, YBX3, YEATS2, ZBTB20, ZBTB38, ZBTB4, ZC3H14, ZC3H3, ZCCHC14, ZDHHC14, ZEB1, ZFAND3, ZFAND5, ZFHX3, ZFP36L1, ZFR, ZFYVE9, ZKSCAN1, ZMAT1, ZMIZ1, ZMYM2, ZMYND8, ZNF10, ZNF248, ZNF292, ZNF331, ZNF385D, ZNF407, ZNF451, ZNF462, ZNF483, ZNF516, ZNF518A, ZNF532, ZNF608, ZNF638, ZNF704, ZNF721, ZNF91, ZSWIM5
